Gene lists read by software from the paper's tables and supplementary files (Rummagene). Names were converted to human gene symbols, whatever the organism studied; row order is not kept.

Genes (7): BCL2, ABCB1, BCL6, FLT1, TWIST1, SNAI1, KRT19
Column: ott-15-1583.nxml--Biomarker_Status
Caption: (12.3%), CK19 (12.3%) and Ki67 (11.6%). MAGE-A4 and SNAIL genes were below 10% expression, **Table 2**  Molecular Biomarkers in CTC DLBCL Patients (N = 138)αSMAOverexpressionABCB1BCL2BCL6VEGFR1CK19PresentEpCAMKi67MAGE-A4SNAILTWIST1

Paper: PMC9809418
